Paper: PMC10668755
Gene lists read by software from the paper's tables and supplementary files (Rummagene). Names were converted to human gene symbols, whatever the organism studied; row order is not kept.

Column: animals-13-03568.nxml--Concerned_Gene_and_Its_Description
Genes (66): ACADM, ALDH5A1, ARHGEF10, ATF2, ATG4D, ATP13A2, BCAN, CAPN1, CHAT, CHRNE, CLN5, CLN6, CLN8, CNTNAP1, CTSD, DNM1, FNIP2, GDNF, GFAP, GJA9, GLRA1, GRM1, HACE1, IBA57, ITPR1, KCNIP4, KCNJ10, L2HGDH, MFN2, MFSD8, MPZ, MT-CYB, MTMR2, MYO5A, NAPEPLD, NDRG1, PIGN, PLA2G6, PLP1, PNPLA8, PPT1, RAB24, RAB3GAP1, RALGAPA1, RELN, RETREG1, SBF2, SCN8A, SCN9A, SELENOP, SERAC1, SH3TC2, SLC12A6, SLC19A3, SLC25A12, SLC6A5, SNX14, SOD1, SPTBN2, TECPR2, TNR, TPP1, TSEN54, VLDLR, VMP1, VPS11
